Paper: PMC9130285
Gene lists read by software from the paper's tables and supplementary files (Rummagene). Names were converted to human gene symbols, whatever the organism studied; row order is not kept.

Column: 41467_2022_30529_MOESM14_ESM.xlsx-Supplementary_Figure_8-Supplementary_Figure_8
Genes (9): RPS13, SMC1A, RPS15, POLR3K, TUBGCP2, POLR2G, NUS1, PSMD14, TRAF3IP2
